Paper: PMC11286524
Gene lists read by software from the paper's tables and supplementary files (Rummagene). Names were converted to human gene symbols, whatever the organism studied; row order is not kept.

Column: 41375_2024_2321_MOESM1_ESM.pdf-1-gene_name
Genes (20): SYT2, SORL1, ZFP36L2, CYBB, FLT3, BCL2, RXFP1, TMEM121B, MS4A3, SAMHD1, PRTN3, BRI3BP, LIMD2, OTULINL, DTX4, RFLNB, IRF8, S100A8, CBX6, CDCA7

Column: 41375_2024_2321_MOESM1_ESM.pdf-2-Unnamed_0
Genes (20): SSBP4, DHFR, CLIC5, CFP, CEBPD, MYB, LYZ, SLC29A1, SCRIB, ITGA4, ADGRA2, MCM2, CHML, CCNA2, SLC2A4RG, HMGA1, LRP3, MYBL2, MYBPH, FBXO41

Column: 41375_2024_2321_MOESM1_ESM.pdf-3-ENSG00000157557ETS2-1_199633224; 41375_2024_2321_MOESM1_ESM.pdf-3-Unnamed_0
Genes (21): HMGB2, NLN, TRPM2, AHCY, MRTFA, PDE7A, EHMT2, ABCB10, CENPF, SH2B3, ENOSF1, ATAD2, IGFBP4, MTHFD1, MICAL1, NUP210, FAM107B, NLRC5, PRMT7, TYMS, ZDHHC3

Column: 41375_2024_2321_MOESM1_ESM.pdf-4-Unnamed_0
Genes (20): GRK2, TCIRG1, PARP1, TCOF1, EDF1, DNAJC10, DEGS1, ITM2B, RPA1, SLC1A5, DAP, SERINC3, NASP, BCL2L11, EIF3G, PFAS, FAM91A1, UHRF2, LTA4H, MFSD1

Column: 41375_2024_2321_MOESM1_ESM.pdf-5-ENSG00000204713TRIM271_07500355; 41375_2024_2321_MOESM1_ESM.pdf-5-Unnamed_0
Genes (21): RASSF1, TPD52L2, BPNT2, PSMD3, LDLR, MAP2K2, ATP6V0B, PRDX5, SPCS1, SASH1, CANT1, SCD, ANKIB1, ARF1, UBE2O, FTL, MLEC, MYL6, MAF1, HGS, FXYD5

Column: 41375_2024_2321_MOESM1_ESM.pdf-6-Unnamed_0
Genes (20): ASPH, CLINT1, RAB6A, S100A11, PES1, SELENOF, CBX4, BNIP3, MPHOSPH8, ALKBH5, INSIG1, TTC17, CNST, HMGXB3, PPIP5K2, YME1L1, VCF1, POLR3A, LAP3, P4HB

Column: 41375_2024_2321_MOESM1_ESM.pdf-7-ENSG00000166557TMED31_320799761; 41375_2024_2321_MOESM1_ESM.pdf-7-Unnamed_0
Genes (21): RCN1, LENG8, TMEM230, SEC24C, CHCHD2, PLIN3, RNF141, LRIF1, ZNF622, ACSL3, CYCS, MRPL49, GTF2F1, TRMT112, ATP5MC1, RPS19BP1, SGTA, USP11, TMED10, MGAT1, CAMSAP1

Column: 41375_2024_2321_MOESM1_ESM.pdf-8-ENSG00000143621ILF21_411622008; 41375_2024_2321_MOESM1_ESM.pdf-8-Unnamed_0
Genes (21): TMCO1, SEL1L, LGALS1, SH3BGRL3, LIMK1, PHKB, OGT, GTF3C1, RTN3, SIDT2, PLAUR, RTCA, STARD3NL, FKBP10, STC1, LMNA, GTPBP2, LMAN2, RUSF1, MARCKS, SMOX

Column: 41375_2024_2321_MOESM1_ESM.pdf-9-ENSG00000036054TBC1D231_514558101; 41375_2024_2321_MOESM1_ESM.pdf-9-Unnamed_0
Genes (21): MX2, PDXK, ENTPD4, BEX1, SRP72, PUS7L, MT1F, CALR, SH3BP5L, NUCB1, MSMO1, TBL2, GNA15, ACBD3, UFL1, GNE, HSD17B4, SEC62, TPM4, GPR108, UFC1

Column: 41375_2024_2321_MOESM1_ESM.pdf-10-ENSG00000087074PPP1R15A1_614035128; 41375_2024_2321_MOESM1_ESM.pdf-10-Unnamed_0
Genes (21): HERPUD1, JAG1, GCC1, RPN2, PEA15, CTNNA1, SRP68, THAP5, SLC30A5, RNF10, ORMDL1, LTN1, ECD, CDC6, JMJD6, ARCN1, P3H1, TMED5, MRPL55, RFC1, PPAT

Column: 41375_2024_2321_MOESM1_ESM.pdf-11-ENSG00000121073SLC35B11_701156645; 41375_2024_2321_MOESM1_ESM.pdf-11-Unnamed_0
Genes (21): PMM2, HTRA2, IFI27L2, BET1L, ATP6V0A1, GOLT1B, STX5, HMGCS1, MED10, KCTD20, IDE, ACADVL, TMEM43, YJU2B, HTATIP2, UBA5, HELZ2, TMF1, CTSD, SLC35F6, OST4

Column: 41375_2024_2321_MOESM1_ESM.pdf-12-ENSG00000128891CCDC321_820637324; 41375_2024_2321_MOESM1_ESM.pdf-12-Unnamed_0
Genes (21): IDH2, BSDC1, FTSJ1, TUT7, CD63, RNF185, MOGS, OSBPL2, STT3A, NAT9, TXNDC15, NBAS, FAM114A2, ABCB8, COPE, PSMC4, COPA, EMC3, MORF4L2, PJA2, MXD1

Column: 41375_2024_2321_MOESM1_ESM.pdf-13-ENSG00000168894RNF1811_941626885; 41375_2024_2321_MOESM1_ESM.pdf-13-Unnamed_0
Genes (21): MPC1, SMAP1, SLC2A3, SH3GLB1, INSIG2, BLOC1S3, MT2A, COPB2, OS9, IKBIP, SEC24A, TRADD, P2RX1, USP12, SLC35F2, SEZ6L2, ERP44, TVP23B, HSD17B7, DERL1, SPTY2D1

Column: 41375_2024_2321_MOESM1_ESM.pdf-14-ENSG00000123395ATG1012_050950163; 41375_2024_2321_MOESM1_ESM.pdf-14-Unnamed_0
Genes (21): S100A10, CDKN1A, ZNF184, YIF1A, LZTFL1, TGFBI, KIF1B, BLZF1, GLRX, PALS1, OSTC, HDLBP, CCDC9, USO1, XYLT1, IRGQ, VCP, BET1, IGFBP5, LIMA1, GCAT

Column: 41375_2024_2321_MOESM1_ESM.pdf-15-ENSG00000166471TMEM41B2_179256758; 41375_2024_2321_MOESM1_ESM.pdf-15-Unnamed_0
Genes (21): N4BP2, PRRC1, EPB41, RRP12, TULP3, LRRC59, NLRP1, BORCS6, SLC10A7, GOLGA2, GADD45A, ATP6V1D, GALK2, FNDC3B, NUS1, YIF1B, CD40, KATNB1, GOLGA3, UAP1, SEC13

Column: 41375_2024_2321_MOESM1_ESM.pdf-16-ENSG00000100934SEC23A2_345781863; 41375_2024_2321_MOESM1_ESM.pdf-16-Unnamed_0
Genes (21): TRIM5, BTG3, GOLGB1, IBTK, ARFGAP3, EFL1, ST7, RHOQ, NECTIN2, HSPA13, ERO1B, DHRS7, VPS9D1, RRBP1, YKT6, SDE2, NOL3, SIL1, DNAJC24, SRPRA, LMAN1

Column: 41375_2024_2321_MOESM1_ESM.pdf-17-ENSG00000112473SLC39A72_556979406; 41375_2024_2321_MOESM1_ESM.pdf-17-Unnamed_0
Genes (21): ZNF70, PDIA5, LAPTM4A, SEC61A1, DNAJB11, SLC38A5, SLC67A2, SEC61B, PPM1K, EHD4, SLC33A1, GOLPH3L, SSR1, CRELD2, HSPA5, TSLIG3A, LPIN1, PPP2R5B, SRGAP3, HEG1, APOL2

Column: 41375_2024_2321_MOESM1_ESM.pdf-18-ENSG00000130066SAT12_869228023; 41375_2024_2321_MOESM1_ESM.pdf-18-Unnamed_0
Genes (21): HSPA6, EDEM2, PLIN2, PLOD1, MROH1, SEC24D, SIRT2, GFPT1, KDELR2, H2BC5, CHST15, TRAM1, ITGAV, PDE4DIP, MANF, ARF4, GORASP2, BAG3, MPV17L2, GMPPA, MYO10

Column: 41375_2024_2321_MOESM1_ESM.pdf-19-ENSG00000167680SEMA6B3_16290749; 41375_2024_2321_MOESM1_ESM.pdf-19-Unnamed_0
Genes (21): DNAJB2, WIPI1, ZFAND2A, CEACAM1, RFX2, DNAJC1, STARD10, GRK4, CLCC1, CREB3, SYTL3, GMPPB, PDIA4, PGM3, CDCP1, EIF2AK3, ZNF697, OAS1, EPOR, NFXL1, SNPH

Column: 41375_2024_2321_MOESM1_ESM.pdf-20-ENSG00000010278CD93_612656705; 41375_2024_2321_MOESM1_ESM.pdf-20-Unnamed_0
Genes (21): LDHD, MAPK13, LTK, SGMS2, ST6GALNAC4, PAPSS2, MBNL2, RABAC1, OSGIN1, FAM89A, SLC25A42, GPAT3, GEM, SELENOK, KIAA0513, PILRA, KCNK6, ANO8, ANXA5, ADM, PHLDA2

Column: 41375_2024_2321_MOESM1_ESM.pdf-21-Unnamed_0
Genes (18): XBP1, TIAM2, DNAJB9, EMP1, C17orf107, GCNA, TMEM45A, PLXNB3, EYA1, TTLL7, FKBP14, SLC4A4, ENTPD7, CCDC80, LOX, ULBP2, NR4A2, ADM2

Column: 41375_2024_2321_MOESM1_ESM.pdf-22-ENSG00000198832; 41375_2024_2321_MOESM1_ESM.pdf-22-SELENOM
Genes (25): LY96, ATP1A2, ALPL, DNAJC12, KIF1A, TSPAN1, GRID2IP, CADPS2, SEMA5A, RGS1, CRYAB, MTUS2, NUGGC, SYNM, VNN1, IL1A, SULF1, BHLHA15, DIP2C, FBXO16, SLC41A2, ADPRHL1, KRT15, MEI1, PEAR1

Column: 41375_2024_2321_MOESM1_ESM.pdf-23-Genes_Symbol
Genes (20): FKBP14, C17orf107, THAP2, SLC41A2, CHPF, ARFGEF3, NUGGC, EMP1, PLPP5, IL1A, DNAJB9, AQP3, SMIM14, TMEM106A, ST6GALNAC4, NR4A2, DERL3, SGMS2, RCN3, ADGRE1

Column: 41375_2024_2321_MOESM1_ESM.pdf-24-Unnamed_0
Genes (20): EDEM2, SELENOS, CALCOCO1, HYOU1, STARD10, ERLEC1, TMEM263, SELENOK, CALU, PLOD1, UFM1, HM13, SLC30A7, BAG3, GMPPA, GABARAPL1, NABP1, PGM3, GORASP2, CCDC149

Column: 41375_2024_2321_MOESM1_ESM.pdf-25-ENSG00000198380GFPT12_922062723; 41375_2024_2321_MOESM1_ESM.pdf-25-Unnamed_0
Genes (21): HSPA6, DERL2, SLC67A2, MPV17L2, YIPF5, SRPRA, RHOQ, HSPA13, PDIA5, SRGAP3, LMAN1, SIRT2, LAPTM4A, SDE2, EHD4, SLC33A1, ZNF70, PPM1K, IBTK, GOLPH3L, TRIM52

Column: 41375_2024_2321_MOESM1_ESM.pdf-26-ENSG00000140939NOL32_429184023; 41375_2024_2321_MOESM1_ESM.pdf-26-Unnamed_0
Genes (21): FNDC3B, OSTC, TMED9, GOLGB1, PRRC1, COPG1, XYLT1, ARFIP2, ARL1, DNAJC24, GLRX, ARFGAP1, AHCYL2, ERO1B, SEC13, SSR2, PRNP, UAP1, PDIA3, BLZF1, EFL1

Column: 41375_2024_2321_MOESM1_ESM.pdf-27-ENSG00000100116GCAT2_127085569; 41375_2024_2321_MOESM1_ESM.pdf-27-Unnamed_0
Genes (21): RNF181, HSP90B1, HSD17B7, SLC16A7, UBE4A, SUCO, UNC13B, ATG101, ERP44, TRADD, LIMA1, SEC24A, TVP23B, FAM3C, FKBP2, MYDGF, TOM1, INSIG2, SEC22B, YIF1A, KIZ

Column: 41375_2024_2321_MOESM1_ESM.pdf-28-ENSG00000114354TFG1_936621307; 41375_2024_2321_MOESM1_ESM.pdf-28-Unnamed_0
Genes (21): FTSJ1, CD63, TMF1, PJA2, VMP1, ABCB8, BLOC1S6, FAM114A2, PSMC4, CLSTN3, COPA, YIPF6, EXOSC1, ZBTB41, BSDC1, SLC17A9, STT3A, MOGS, CCDC32, UBXN4, SLC31A1

Column: 41375_2024_2321_MOESM1_ESM.pdf-29-ENSG00000121073SLC35B11_701156645; 41375_2024_2321_MOESM1_ESM.pdf-29-Unnamed_0
Genes (21): SURF4, ORMDL1, ERO1A, MX2, SND1, PPAT, ACO2, RAB5B, LTN1, CISD2, SAR1A, TRPC4AP, RNF13, MT1F, ARCN1, ATP8B2, HSD17B4, PUS7L, SLC30A5, P3H1, PPP1R15A

Column: 41375_2024_2321_MOESM1_ESM.pdf-30-ENSG00000129083COPB11_547202782; 41375_2024_2321_MOESM1_ESM.pdf-30-Unnamed_0
Genes (21): FKBP10, STARD3NL, ABCF3, MTDH, TMED10, PLIN3, NUCB1, AP3B1, MRPL49, ZNF622, TBC1D23, STARD4, SEC31A, CHCHD2, RDH11, MARCKS, ACBD3, TXLNA, PDXK, GTPBP2, GTF2F1

Column: 41375_2024_2321_MOESM1_ESM.pdf-31-ENSG00000140105WARS1_348991598; 41375_2024_2321_MOESM1_ESM.pdf-31-Unnamed_0
Genes (21): SPAG9, TMEM9, CXXC1, KRIT1, CLINT1, SEC63, ZC3H15, UBE2O, ARF1, SLC39A9, MGAT2, MAF1, FCER1G, YME1L1, SELENOF, PYGB, PRDX5, POLR3A, SPCS1, PRDX6, ASPH

Column: 41375_2024_2321_MOESM1_ESM.pdf-32-Unnamed_0
Genes (6): IMPDH2, EPRS1, RNF44, SHCBP1, DAP, KIF11
